Paper: PMC12573779
Gene lists read by software from the paper's tables and supplementary files (Rummagene). Names were converted to human gene symbols, whatever the organism studied; row order is not kept.

Column: TRC2-11-e70172-s005.csv--EntrezGeneSymbol
Genes (411): AAGAB ACBD7 ACHE ADH1B AFG2A AGAP3 AGFG1 AGR2 AGT AHSA1 AKR1C4 ALB ALCAM ALG2 ALKBH3 AMPH AP1B1 APOB APOE ARF1 ARFIP2 ARL1 ARL2 ASB9 ATE1 ATG7 ATP5PF ATP6V1F ATXN3 B2M BCDIN3D BCL2L2 BOLA3 BTD C1QTNF4 C1orf115 CA4 CAB39 CAB39L CABP2 CABP7 CACNA2D3 CALB2 CAMK1 CAMK2B CAMK2D CAMLG CASP4 CBLC CBLN2 CBLN4 CCDC24 CCL23 CCL25 CCNYL1 CD55 CD5L CDH11 CDK5RAP3 CDKN2B CEP20 CER1 CFH CHCHD7 CHFR CHGB CHIT1 CHL1 CHN1 CINP CKMT1A CLEC12A CLEC2L CLEC4D CLUL1 CNDP1 CNOT1 COL23A1 COQ7 COX5A CPXM1 CRADD CRIM1 CRTAC1 CRYZL1 CTF1 CYB561D1 DBI DCC DCLK1 DCUN1D5 DEFB1 DEFB113 DIPK1C DKK3 DLG2 DLG4 DLK1 DLK2 DNAJB9 DOC2B DPYSL5 ECHS1 EEF1A1 EEF2KMT EFEMP1 EFHD2 EFNA3 EFNB2 EFS EIF1AD EIF3G EIF4B EIF4G2 ELAVL2 ELFN2 ENO2 ENPP2 EPHA4 EPHA5 EPN1 ERP27 FABP3 FAF2 FBLN1 FGF10 FKBP1A FLII FMO3 FOXO1 FSCN1 FSD1 G6PD GAGE2B GAGE2D GAP43 GARS1 GAS7 GDF7 GDI1 GFAP GGA3 GLRX3 GLUL GM2A GNAI3 GNRH1 GPC3 GPI GPNMB GPR142 GSTA1 GSTZ1 GUK1 H2BC26 HAGH HAGHL HAX1 HBQ1 HIBCH HK1 HOMER1 HPCAL1 HPX HS3ST3A1 HS6ST3 HSPA6 HSPH1 HYKK ICAM5 IFIT2 IFNA14 IGBP1 IGFBP2 IGFBP5 IGLON5 IL31 IMPDH2 INPP4A IRF1 IRF6 JAG1 KBTBD11 KCNA10 KCTD2 KIF16B KLHL13 KPNA5 KRT19 KRTAP2-4 LDHA LGALS1 LIN7A LIN7B LINGO1 LMAN2 LMO3 LMO4 LRRFIP2 LRRN1 LRTM2 LSAMP LYRM1 MAGEA3 MAGED1 MAP1LC3A MAP1LC3B2 MAP2K1 MAPK1 MAPK8 MAPRE3 MLEC MMP10 MMP2 MOB4 MRPL38 MTMR7 MUL1 MVK MYBPH NAPB NCAM1 NCK2 NCKIPSD NCOA7 NECAB1 NECAB3 NEFH NEFL NEGR1 NETO1 NFASC NFIA NIP7 NME1 NPTX1 NPTX2 NPTXR NRCAM NRGN NRP1 NSFL1C NT5DC3 NTM NTNG1 NUDC NUDT2 NUDT7 OTULIN PA2G4 PAFAH1B2 PCDH1 PCSK1 PDCD5 PDE1B PDHX PDLIM4 PDLIM5 PEA15 PEBP1 PEX14 PFDN2 PFDN4 PFDN5 PGAM1 PHPT1 PHYHIP PHYHIPL PIANP PICK1 PIN1 PLCB1 PLCD1 PLEKHO2 PLPBP POMC PPA1 PPIL1 PPME1 PPP1R1A PPP1R2 PPP2R5D PPP3R1 PRDX3 PRKG1 PRTFDC1 PSENEN PSMA2 PSMB7 PSMG4 PTPA PTPMT1 PTPRR PTPRS QDPR RABL6 RACGAP1 RBFOX1 RBFOX2 RBP4 RDH13 RDH16 REM1 RFNG RGMB RND1 RNF215 RNF43 ROBO2 RSPO2 RTN4RL1 S100A13 S100A16 S100A2 SCARA3 SCGN SELENOS SEMA3G SFRP1 SH3GL2 SH3GL3 SH3PXD2B SHANK1 SHANK3 SLC27A2 SLIT2 SLITRK1 SMAP1 SMARCC1 SMOC1 SMOC2 SNRPF SNX15 SOD3 SOSTDC1 SPACA5 SPC25 SPINK13 SPINK5 SPP1 ST8SIA1 STAR STMN1 STMN2 SULT1E1 SUMO3 SUMO4 SYNE2 SYT12 SYT5 TAGLN2 TATDN1 TATDN3 TBCA TCEA1 TCEAL3 TCEAL5 TFPI TGFBR3 THRB THTPA THY1 TIMM10 TIMP1 TMEM132A TMEM132B TMEM132D TMOD2 TMOD3 TNFRSF11B TP53I11 TP53I3 TPPP2 TPPP3 TPT1 TRAPPC3 TREM1 TRIM54 TRIML1 TSSK1B TSTD1 TTC9 TYRO3 TYW3 UBB UBC UBE2N UBE2Z UBL4A UBXN4 UCHL1 UCHL5 UCK1 UGP2 UNC5C UNC5D VCPIP1 VIT VPS29 VPS4A VSNL1 VTN WDR48 WNT10B YWHAB YWHAE YWHAG YWHAH YWHAZ ZNF483 ZRANB1

Column: TRC2-11-e70172-s006.csv--EntrezGeneSymbol
Genes (144): AHSA1 AKR1C4 ALCAM ALG2 ALKBH3 AP1B1 APOE ARF1 ARL1 ATE1 ATG7 ATP6V1F ATXN3 B2M BCDIN3D BOLA3 BTD CA4 CAB39 CAB39L CAMLG CASP4 CCNYL1 CDK5RAP3 CFH CHCHD7 CHFR CLEC12A CLEC4D CNOT1 CPXM1 CRYZL1 DBI DCUN1D5 DLG4 DNAJB9 ECHS1 EEF1A1 EFHD2 EIF4B EPN1 FKBP1A FLII FOXO1 FSCN1 G6PD GAS7 GDI1 GGA3 GNAI3 GPI GPR142 HAGH HAGHL HAX1 HBQ1 HIBCH HK1 HPCAL1 HSPA6 HSPH1 IGBP1 IRF1 KIF16B KPNA5 LDHA LIN7A LSAMP MAP1LC3A MAPRE3 MLEC MYBPH NAPB NEGR1 NFIA NIP7 NME1 NPTXR NRGN NSFL1C NUDT2 PAFAH1B2 PCDH1 PDCD5 PDE1B PDHX PEBP1 PFDN4 PFDN5 PICK1 PLCB1 PLCD1 PLEKHO2 POMC PPA1 PPIL1 PPME1 PPP1R1A PPP1R2 PRDX3 PSMA2 PSMB7 PSMG4 QDPR RACGAP1 RDH13 RFNG RTN4RL1 S100A13 S100A16 SCGN SMAP1 SNRPF SPC25 ST8SIA1 SYNE2 TAGLN2 TATDN1 TBCA TCEA1 TGFBR3 THRB TIMP1 TMOD2 TMOD3 TP53I11 TPT1 TRAPPC3 TRIM54 TTC9 TYW3 UBB UBC UBE2N UBE2Z UBXN4 UCHL5 UGP2 VCPIP1 VPS29 VPS4A YWHAE YWHAG ZNF483

Column: TRC2-11-e70172-s007.csv--EntrezGeneSymbol
Genes (45): ALCAM APOE B2M BCDIN3D BTD CAB39 CAB39L CFH CHCHD7 CPXM1 DBI DCUN1D5 DNAJB9 FOXO1 FSCN1 GPI HAGH HBQ1 LDHA LSAMP MAP1LC3A NEGR1 NFIA NPTXR NRGN PDCD5 PEBP1 POMC PPP1R2 QDPR RTN4RL1 S100A13 SPC25 ST8SIA1 TBCA TGFBR3 THRB TIMP1 TMOD3 TP53I11 TPT1 UBB VPS29 YWHAE YWHAG

Column: TRC2-11-e70172-s010.csv--EntrezGeneSymbol
Genes (48): ALCAM APOE ARL1 BCDIN3D BTD CA4 CAB39 CRYZL1 DBI DCUN1D5 EFHD2 FOXO1 HAGH HAGHL HBQ1 HIBCH HK1 HPCAL1 LSAMP MAP1LC3A MAPRE3 NEGR1 NPTXR NRGN NSFL1C PCDH1 PDCD5 PDE1B PEBP1 PLCB1 PPP1R1A PPP1R2 PRDX3 QDPR RFNG RTN4RL1 SNRPF ST8SIA1 TBCA TGFBR3 TP53I11 TPT1 UBB UBE2N VPS4A YWHAE YWHAG ZNF483

Column: TRC2-11-e70172-s011.csv--name
Genes (42): ALCAM APOE B2M BCDIN3D CAB39 CAB39L CFH CPXM1 DBI DCUN1D5 DNAJB9 FOXO1 FSCN1 GPI HAGH HBQ1 LDHA LSAMP MAP1LC3A NEGR1 NFIA NPTXR NRGN PDCD5 PEBP1 POMC PPP1R2 QDPR RTN4RL1 S100A13 SPC25 TBCA TGFBR3 THRB TIMP1 TMOD3 TP53I11 TPT1 UBB VPS29 YWHAE YWHAG
